Gene lists read by software from the paper's tables and supplementary files (Rummagene). Names were converted to human gene symbols, whatever the organism studied; row order is not kept.

Genes (6): RET ROS1 TP53 STK11 EGFR KRAS
Column: main.nxml--Unnamed_0

Paper: PMC4041029
